Paper: PMC12861092
Gene lists read by software from the paper's tables and supplementary files (Rummagene). Names were converted to human gene symbols, whatever the organism studied; row order is not kept.

Column: CAS-117-522.nxml-TABLE_3-Altered_gene
Genes (7): APC, NF1, PTEN, RB1, SDHB, TP53, WT1

Column: CAS-117-522-s002.xlsx-Table_S4-Unnamed_13
Genes (268): ACTN4, ACVR1, ACVR2A, ADGRA2, AKT3, ALK, ALMS1, AMER1, APC, AR, ARAF, ARHGEF12, ARID1A, ARID2, ARID5B, ASPM, ASXL1, ASXL2, ATM, ATP2B3, ATR, ATRX, AXL, BACH1, BARD1, BBC3, BCL2L11, BCOR, BCORL1, BCR, BIRC3, BLM, BRAF, BRCA2, BRD4, BRIP1, BTK, CACNA1A, CACNA1D, CARD11, CARM1, CASP10, CCN6, CCND2, CCND3, CCNE1, CDK4, CDK6, CDKN2A, CHD4, CIC, CMTR2, CNBD1, COPS3, CRACD, CREBBP, CRKL, CTC1, CTCF, CTNNB1, CTNND1, CYLD, DAXX, DDX3X, DDX41, DGCR8, DICER1, DIS3, DLG2, DNMT1, DOT1L, DROSHA, EED, EGFR, ELF3, EP300, EPHA5, EPHA7, EPHB1, ERBB3, ERCC2, ERCC6, ERF, ERG, ESR1, EXT2, EZH2, FANCA, FANCB, FANCD2, FANCE, FANCF, FANCM, FAT1, FAT3, FBXW7, FGF23, FGF6, FGF7, FGFR1, FGFR4, FOXA1, FPR1, FRS2, GABRA6, GALNT14, GATA4, GID4, GLI1, GNA11, GNA13, GNAS, GPC4, GRM3, H3-3A, H3C13, H3C2, H3C4, H3C7, HAX1, HERC2, HGF, HIF1A, HNF1A, HSP90AA1, IDH1, IGF1, IGF1R, IGF2, IGF2R, INPPL1, IRF4, IRS1, IRS2, KARS1, KDM5A, KDM5C, KDM6A, KDM6B, KIF1B, KIT, KLF4, KMT2B, KMT2C, KMT2D, LATS2, LRP1B, LZTR1, MAD1L1, MALT1, MAP3K1, MAP3K13, MAPK1, MAPK3, MCL1, MDC1, MDM2, MDM4, MED12, MET, MGA, MLH1, MLH3, MPL, MRE11, MSH2, MSH6, MTOR, MYC, MYCN, MYOD1, NBN, NCOA3, NCOR1, NF1, NF2, NOTCH1, NOTCH3, NOTCH4, NRAS, ODC1, PALB2, PARP3, PARP4, PBK, PBRM1, PDGFRA, PDGFRB, PGR, PHOX2B, PIK3C2B, PIK3CA, PIK3CB, PLCB4, PLCG2, POLD1, POLE, POLH, POLQ, PPARG, PPP1CB, PRDM1, PRDM14, PREX2, PRKACA, PRKDC, PTCH1, PTCH2, PTEN, PTK2, PTPN12, PTPRB, PTPRD, PTPRJ, PTPRS, RAC2, RAD21, RAD52, RAD54L, RANBP2, RB1, RBL2, RET, RGS7, RIT1, RNF43, ROBO1, ROS1, RPTOR, RRAS, RRAS2, RTEL1, RUNX1, RUNX1T1, SDHB, SEC23B, SETBP1, SETD2, SETDB1, SH2B3, SHOC2, SMARCA4, SMARCB1, SOX17, SOX2, SOX9, SPEN, SPOP, SPTA1, SRSF2, STAG2, TENT5C, TERT, TGFBR1, TP53, TP53BP1, TP63, TRRAP, TSC2, UBE2T, UPF1, VAV1, VHL, WT1, WWTR1, XIAP, YAP1, ZFHX3
